Paper: PMC9835754
Gene lists read by software from the paper's tables and supplementary files (Rummagene). Names were converted to human gene symbols, whatever the organism studied; row order is not kept.

Column: dsac047_suppl_supplementary_table_s1-s9.xlsx-S6-Unnamed_9
Caption: parameters,25 length cutoff: −1, seed coverage: 100, pa_daligner_option: −e0.75 -k16 (parameter set A in **Supplementary Table S3**)  Click here for additional data file
Genes (500): AADACL3 AAMP ABCA5 ABCB11 ABCC1 ABCC4 ABCC5 ABHD18 ABRACL ACAN ACBD6 ACCSL ACOX3 ACTR6 ACVR1C ACVR2A ADAM19 ADAR ADGRG4 ADORA1 ADORA3 AGO1 AHNAK AK7 AKT1 ALOX5 ALPK2 ANGPT1 ANKDD1A ANKRD16 ANKRD17 ANKRD29 ANKRD44 ANKRD7 AP5Z1 AQP4 ARHGAP15 ARHGAP24 ARHGAP9 ARHGDIA ARHGEF33 ARL14EP ASB4 ASIC1 ASIC2 ASIC3 ASIC4 ASNS ASTL ATF7IP ATG9A ATP6V0A1 B3GAT1 B9D1 BARD1 BEND3 BHMT BLM BMP5 BMPR2 BRF1 BTK C10orf53 C14orf93 C16orf89 CACNA2D4 CADPS CADPS2 CALCRL CALM3 CAMKMT CARF CARS1 CASP14 CASP3 CASP8 CASR CATSPER4 CATSPERG CCDC13 CCNK CD180 CDC73 CELA2A CELA3B CEP350 CERT1 CETN2 CFL2 CHD1 CHEK1 CHID1 CHL1 CHMP1A CHRNA2 CHST13 CIB1 CIRBP CLCA1 CLCN7 CLEC19A CLPB CMC4 CMSS1 CNDP2 CNOT6L COA6 COMMD3 COMMD8 COMP COX11 CPA6 CPNE4 CPOX CPSF1 CPT1A CPT2 CRAT CRYM CSK CSNK1E CTNS CTSZ CTU2 CUBN CUTA CXorf65 CYFIP1 CYP1A1 CYP3A4 DAPK1 DAW1 DBF4B DCHS1 DCPS DDO DDX4 DEAF1 DHRS12 DHX15 DIO3 DIS3L DISP1 DLG5 DLL4 DNMT3B DPM1 DSCAM DTD1 DUSP11 DYNLT2 DYSF EEF1AKMT1 EGFLAM EGLN1 EHMT1 EIF2AK4 EMP1 EN2 EOGT EPS15 ERAP1 ERN1 ERO1B ESPN EXD1 EXD3 EXO1 EXOSC10 EXOSC5 F2R FA2H FANK1 FAT4 FBLN7 FBXO15 FER1L6 FGFR1 FGFR2 FGFR4 FIG4 FIGNL1 FLT4 FLVCR2 FRRS1 FUT1 FUT4 FUT7 GALT GART GDAP1 GDAP2 GDPD1 GGH GLIPR2 GLRA3 GLUL GM2A GPR155 GRIN2B GRIN3A GRIN3B GRM1 GRM4 GRM5 GTF2E1 GTF2H5 GUCY1A2 GYG1 HACD3 HCRTR2 HEATR5B HLF HMCN1 HOXA2 HPD HPGDS HPSE HRH2 HS3ST5 HSPA8 HYI IBTK IDH3B IFI30 IFT46 IFT88 IGFALS INPP5F INTS5 IRF4 ITGA8 ITGB1 ITPK1 IVD KARS1 KCNA2 KCNK2 KCP KCTD6 KIAA1586 KIDINS220 KISS1R KMO KMT5A LECT2 LGSN LHPP LIG3 LIM2 LMO1 LRFN5 LRIG2 LRP1 LRP2 LRP4 LRP5 LRP6 LRRC31 LRRC47 LRRC8E LRRK2 M1AP MAB21L1 MAB21L3 MAGOH MALRD1 MAP1LC3C MAP3K2 MAP3K7 MB21D2 MCM3 MDN1 MEF2C MEP1B METTL27 MFSD12 MGAT5 MICOS10 MIEF2 MIEN1 MIF4GD MLYCD MORN4 MOXD1 MPV17L2 MRC1 MRPL22 MTFMT MTHFR MTMR14 MUC4 MUSK MYBPC1 MYLIP MYO5A MYOF MYT1 NACAD NCAN NCF2 NCOR2 NDE1 NDUFV1 NEDD4 NEK10 NGFR NGLY1 NHLRC2 NID1 NLRC3 NLRP1 NLRP10 NLRP12 NLRP14 NME7 NNMT NOC3L NOD1 NOD2 NOTCH1 NOTCH2 NPC1 NPFFR2 NPHP1 NPHS1 NRARP NRDE2 NUB1 OBSL1 OPRM1 OSBP OSTF1 OVCH1 OVGP1 PAFAH1B2 PAK6 PARP12 PARP2 PDE12 PEF1 PFDN1 PGBD4 PGM3 PIF1 PKD1L2 PLG PLSCR3 PNLIP POFUT2 POFUT4 POLE2 POLE3 POLR3E PORCN PPIP5K2 PRKAG2 PRP4K PRRT1 PSEN1 PSMC1 PSMD4 PTCHD3 PTGS2 PTPRA PTPRQ PUM3 RAB43 RAB6B RAB8B RAG1 RB1 RBM34 REEP5 REL RHOA RHOBTB1 RHOH RHOT2 RICTOR RNF123 RNF181 RNF213 ROBO1 ROR1 RPL13A SAC3D1 SAMD3 SCLY SDAD1 SDK2 SEC14L2 SEC63 SELENOP SEMA5A SH3PXD2B SIRT1 SKAP1 SLC17A5 SLC18B1 SLC22A14 SLC22A16 SLC22A3 SLC23A2 SLC25A36 SLC31A1 SLC35B4 SLC35D2 SLC39A12 SLC39A6 SLC44A5 SLC46A3 SLC6A19 SLIT1 SLIT2 SLIT3 SLITRK2 SMCHD1 SMOC2 SNAPIN SNED1 SNUPN SNX14 SNX16 SNX30 SOCS7 SOST SPMIP5 SPR SPTLC2 STK39 STPG4 SUDS3 SUGCT SULT2A1 SVIP SVOP SVOPL SYT16 TAAR1 TACR2 TAF1 TAGLN3 TAS1R2 TBC1D30 TBC1D8 TBXAS1 TEX55 TGM4 TGM5 THBS1 THBS2 THOC1 THOC6 TJP1 TKFC TMEFF2 TMEM35A TMEM69 TMPRSS3 TMPRSS5 TMPRSS6 TNC TNKS TNKS2 TNNI3K TNNT2 TNR TOR1A TPMT TRAF3 TRAF6 TRIM23 TRNT1 TRPM2 TRPM3 TRPM7 TSSK2 TSTD1 TTC39B TTC6 TTLL4 TTN UBE2G2 USO1 VCPIP1 WASL WDR26 WDR76 WWOX XRN2 ZC3HAV1 ZFP30 ZFP36L1 ZMAT2 ZMYM1 ZNF112 ZNF214 ZNFX1 ZZEF1
